Paper: PMC8686246
Gene lists read by software from the paper's tables and supplementary files (Rummagene). Names were converted to human gene symbols, whatever the organism studied; row order is not kept.

Column: 10020_2021_Article_421.nxml--Related_genes
Caption: invasion, metastasis, colony formation, and chemotherapy resistance (Fang et al. 2016; Zhang et al. 201**7**)  Functional characterization of XIST in other system tumors/RAP2BRSF1AKT/mTORSNAILiASPPARWnt/β-cateninSTAT3ZEB1/ZEB2SOX4NRP1STX17FusORC1SIX1MET-PI3K-AKTCLDN1E2F3ADAM17NEK5GINS2MYC
Genes (16): MYC, E2F3, SNAI1, SOX4, ORC1, AR, ADAM17, STX17, NRP1, RAP2B, SIX1, NEK5, CLDN1, RSF1, STAT3, GINS2
